Paper: PMC5584128
Source: Rummagene, which extracts columns of genes from supplementary tables. Genes are given as human symbols even where the study used another organism, and not in the table's order.

Column: JEM_20170910.nxml--Gene
Caption: deficiency of several genes could also result in impaired mast cell development in mice (**Table 1**)  Selected examples of genes important for mast cell developmentGATA2STAT5MITFNDST2HDCCPA3PI3KAHRSRGNPLA2G3Mac-1 (CD11b/CD18, CR3)P38α
Genes (8): AHR, CPA3, GATA2, HDC, MITF, NDST2, PLA2G3, SRGN
